Paper: PMC12605793
Source: Rummagene, which extracts columns of genes from supplementary tables. Genes are given as human symbols even where the study used another organism, and not in the table's order.

Column: JCPE-52-1779-s001.docx-1-Gene_target
Genes (5): FOXP3, TGFB1, IKZF2, IL10, NRP1
